Paper: PMC11465563 (part 2 of 6)
Gene lists read by software from the paper's tables and supplementary files (Rummagene). Names were converted to human gene symbols, whatever the organism studied; row order is not kept.

Column: 13059_2024_3407_MOESM1_ESM.xlsx-Table_S2c-Unnamed_4
Genes (974): ABCE1, ABHD17A, ABRACL, ACAT1, ACIN1, ACP1, ACTG1, ACTL6B, ACTN1, ACTR3, ADD2, ADISSP, ADRM1, ADSL, AHCY, AHSA1, AKAP12, AKAP7, AKR1B1, ALCAM, ALYREF, ANAPC11, ANAPC15, ANKRD39, ANP32B, ANP32E, APBB2, APEX1, APIP, APRT, ARG2, ARHGDIG, ARL6IP1, ARL6IP6, ARRB2, ASF1A, ASF1B, ASPM, ASRGL1, ATAD2, ATP5F1C, ATP5MC3, ATRAID, ATXN10, AURKA, AURKB, B3GAT2, BACC1, BANF1, BARX1, BASP1, BCL7C, BEX1, BIRC5, BMP6, BMP7, BMX, BOLA2, BOP1, BRIX1, BRK1, BTF3, BUB1, BUB1B, BUB3, BZW1, BZW2, C11orf58, C12orf75, C1QBP, C1QL1, C2orf80, C8orf33, C8orf82, C8orf88, CACYBP, CALCR, CALCRL, CALM2, CAMKV, CAPRIN1, CARHSP1, CASK, CBX1, CBX2, CBX3, CBX5, CCDC124, CCDC167, CCN3, CCNA2, CCNB1, CCNB1IP1, CCNB2, CCT2, CCT3, CCT4, CCT5, CCT6A, CCT7, CCT8, CD24, CD320, CDC20, CDC25A, CDC45, CDC6, CDCA4, CDCA5, CDCA7, CDCA8, CDHR2, CDK1, CDKN3, CDT1, CENPA, CENPF, CENPH, CENPM, CENPN, CENPO, CENPU, CENPV, CENPW, CENPX, CERS6, CES1, CFL1, CHAC2, CHAF1A, CHD7, CHEK1, CHEK2, CHERP, CHGA, CHGB, CHORDC1, CHTF18, CKAP2, CKAP2L, CKAP5, CKS1B, CKS2, CLNS1A, CLPP, CMC2, CMSS1, CNN2, CNOT7, CNTNAP2, COL11A1, COL19A1, COL9A1, COL9A3, COMMD1, COMMD2, COPB1, CORO1A, COTL1, COX16, COX6A1, COX7B, COX8A, COXFA4, CPLX1, CPSF1, CRLF1, CSE1L, CTNNAL1, CTSV, CTXN1, CYB5A, CYB5B, CYC1, CYCS, CYRIB, DAP, DAXX, DAZAP1, DBF4, DCAF13, DCP2, DCTPP1, DCXR, DDB1, DDX1, DDX18, DDX24, DDX39A, DDX52, DEK, DEPDC1B, DGUOK, DHFR, DHX36, DKC1, DLGAP5, DNAJC9, DNMT1, DPM1, DSCC1, DSN1, DTD1, DTL, DTYMK, DUT, DYNC2I2, DYNLL1, DYNLRB1, DYNLT1, E2F1, EBNA1BP2, EBPL, ECI1, ECT2, EEF1A2, EEF1B2, EEF1D, EEF1E1, EEF1G, EIF1AX, EIF2S1, EIF3D, EIF3E, EIF3F, EIF3G, EIF3H, EIF3I, EIF3M, EIF4A1, EIF4A3, EIF4EBP1, EIF4G1, EIF4G2, EIF5A, EIF5B, ELAVL1, ELOC, ELOVL5, ENO1, ENY2, EPB41, EPB41L2, ERH, ESCO2, ESD, EXOC1L, EXOSC4, EXOSC8, EYA1, EZH2, FADS1, FAM162A, FAM89B, FANCA, FANCI, FARP1, FARSA, FARSB, FASN, FBL, FBXL6, FBXO5, FDFT1, FEN1, FEV, FKBP3, FKBP5, FLNA, FLNB, FOXC2, FOXD1, FOXG1, FSCN1, FUS, FZD6, G2E3, GAMT, GAP43, GART, GATA4, GCHFR, GCSH, GDAP1L1, GEMIN2, GGH, GINS1, GINS2, GINS4, GLO1, GLRX5, GMDS, GMNN, GMPS, GNG4, GOT2, GPC3, GPM6A, GPRIN1, GPX4, GRK6, GSPT1, GSR, GSTP1, GSX1, GTF2A1, GTF3A, GTF3C6, GTSE1, H1-10, H2AX, H2AZ2, H3-3A, HAS3, HAUS1, HAUS4, HBQ1, HCFC1, HDAC2, HDGF, HDHD5, HDLBP, HGH1, HIKESHI, HINT1, HIRIP3, HJURP, HMGA1, HMGB1, HMGB2, HMGB3, HMGN1, HMGN2, HMGN4, HNRNPA1, HNRNPA3, HNRNPAB, HNRNPC, HNRNPD, HNRNPF, HNRNPM, HNRNPR, HNRNPUL1, HOXD13, HPRT1, HRAS, HRH3, HSD17B10, HSF1, HSP90AA1, HSP90AB1, HSPA8, HSPD1, HSPH1, HTR6, HUNK, ID1, ID3, IFI30, IFTAP, IGFBP2, ILF2, ILF3, IMPDH2, INA, INSM1, IPO5, ISCA2, ISYNA1, JADE3, JAKMIP1, JPT1, JPT2, KARS1, KATNB1, KCNQ2, KDM1A, KHDRBS1, KIAA1586, KIF11, KIF14, KIF15, KIF22, KIF26B, KIF2C, KIF4A, KIZ, KLHDC3, KNSTRN, KPNA2, KPNB1, LAPTM4B, LBR, LDHA, LEPROTL1, LIMA1, LIMD2, LMNB1, LMNB2, LRRK2, LSM3, LSM4, LSM5, LY6E, LYPLA1, MACROH2A1, MAD2L1, MAD2L2, MAGOHB, MAPK8IP2, MARCKSL1, MAZ, MCM10, MCM2, MCM3, MCM4, MCM5, MCM6, MCM7, MDH2, ME1, MED16, MELK, METTL26, METTL5, MIA, MIF, MIMS2, MIS18A, MIS18BP1, MLLT11, MMADHC, MNAT1, MND1, MPDU1, MPLKIP, MPPED2, MPST, MRPL11, MRPL12, MRPL13, MRPL14, MRPL17, MRPL21, MRPL23, MRPL28, MRPL3, MRPL39, MRPL4, MRPL42, MRPL47, MRPL52, MRPL57, MRPL9, MRPS15, MRPS18A, MRPS24, MRPS34, MSH2, MSH6, MTCH2, MTHFD1, MTHFD2, MTMR2, MTSS1, MUC19, MXD3, MYBL2, MYC, MYH10, MZT1, MZT2A, MZT2B, NAA20, NAE1, NAP1L1, NARS2, NAXE, NCAPD2, NCAPD3, NCAPG2, NCAPH, NCAPH2, NDC80, NDUFA11, NDUFAB1, NDUFAF2, NDUFAF4, NDUFB7, NDUFB9, NDUFC2, NDUFS5, NDUFS6, NDUFV3, NHP2, NIPSNAP1, NKAIN1, NKX2-2, NLE1, NME1, NME2, NME4, NMNAT2, NMU, NOL7, NONO, NOP16, NOP53, NOP56, NOP58, NOVA1, NPB, NPM1, NPW, NRGN, NSD2, NSG1, NT5DC2, NTAQ1, NTHL1, NUCLEOLIN, NUDCD1, NUDT10, NUDT11, NUDT15, NUDT21, NUF2, NUP153, NUP35, NUP88, NUP93, NUS1, NUSAP1, NUTF2, NXN, NXT1, OAZ1, ODC1, OIP5, OLA1, OLIG2, ORC6, OSTC, P2RX5, PA2G4, PABPC1, PABPC4, PAFAH1B3, PAICS, PALM3, PAM16, PAPOLA, PARP1, PARP2, PARVA, PAWR, PBK, PCBP1, PCLAF, PCNA, PCSK2, PDCD5, PDCL3, PDE4B, PDIA4, PDXP, PEG10, PFDN2, PFDN4, PFN1, PFN2, PGAM5, PGD, PGK1, PGP, PGRMC1, PHB1, PHB2, PHF6, PHIP, PHLDA1, PHLDA2, PIK3R2, PIMREG, PIN1, PIR, PITX1, PKIA, PKMYT1, PLA2G4A, PLAT, PLEKHJ1, PLK1, PLP2, PLPP4, PM20D2, PNMA2, POLA2, POLE2, POLR1D, POLR2E, POLR2F, POLR2H, POLR2I, POLR2K, POLR3K, POPDC3, PPA1, PPM1G, PPP1R14B, PPP1R14C, PPP2R2B, PRDX3, PRDX4, PRELID1, PREP, PRIM1, PRKDC, PRPF19, PRPF40A, PRR3, PSMA1, PSMA2, PSMA3, PSMA5, PSMA6, PSMA7, PSMB2, PSMB3, PSMB5, PSMB6, PSMB7, PSMC1, PSMC3, PSMC6, PSMD11, PSMD13, PSMD3, PSMD7, PSMG1, PSMG2, PSMG4, PTBP1, PTMA, PTMS, PTRHD1, PTTG1, PUF60, PYCR1, PYCR3, RAB3C, RAC3, RACGAP1, RAD18, RAD21, RAD23A, RAD51AP1, RAF1, RAI14, RAN, RANBP1, RANGAP1, RAVER1, RBBP7, RBM12, RBM4, RBM42, RBMX, RCC1, RCOR2, RECQL4, RFC2, RFC3, RFC4, RFLNB, RGMB, RIPPLY2, RMI1, RNASEH2A, RNASEH2B, RNASEH2C, RNF126, RNF44, RNF5, RNPS1, ROR2, RPA3, RPAIN, RPF2, RPL10A, RPL12, RPL13, RPL13A, RPL14, RPL15, RPL18, RPL18A, RPL19, RPL21, RPL22L1, RPL23, RPL23A, RPL24, RPL26, RPL27, RPL27A, RPL30, RPL31, RPL32, RPL35, RPL36, RPL36A, RPL37A, RPL38, RPL39, RPL7, RPL7A, RPL8, RPL9, RPLP0, RPLP1, RPLP2, RPN1, RPP21, RPS10, RPS11, RPS13, RPS14, RPS15, RPS16, RPS17, RPS18, RPS19, RPS2, RPS20, RPS21, RPS23, RPS25, RPS27, RPS29, RPS3, RPS5, RPS6, RPS7, RPS9, RPSA, RRM1, RRM2, RRP1B, RRP7A, RSL1D1, RTL8A, RTN3, RTN4RL2, RTRAF, RUVBL1, SAAL1, SAC3D1, SALL3, SAMD5, SAP30, SBK1, SCRIB, SCRT1, SDHB, SDHD, SEC11C, SELENOH, SELENOT, SEPTIN6, SEPTIN9, SERBP1, SET, SF3A3, SF3B6, SFPQ, SGO2, SGTA, SH3GL1, SHISAL1, SIVA1, SIX1, SKA2, SKA3, SLBP, SLC25A3, SLC25A5, SLC25A6, SLC29A1, SLC39A3, SLIRP, SMAP1, SMARCE1, SMC1A, SMC2, SMC4, SMPD3, SMS, SNCB, SNRNP25, SNRPB, SNRPB2, SNRPC, SNRPD1, SNRPD2, SNRPD3, SNRPE, SNRPF, SNRPG, SNU13, SNX10, SOD1, SOX11, SOX4, SOX5, SOX6, SPAG5, SPC25, SPINDOC, SQLE, SRM, SRP9, SRPK1, SRSF1, SRSF2, SRSF3, SRSF7, SRSF8, SSBP4, SSRP1, STIP1, STMN1, STMN2, STX10, SUGT1, SUMO2, SUPT16H, SYNCRIP, SYT13, SYT6, TACC3, TAF10, TAF1D, TAF9, TALDO1, TBC1D7, TBPL1, TCAF1, TCEA1, TCF3, TCF4, TCP1, TEAD4, TEDC1, TEX30, TFDP1, THAP11, THAP12, THOC6, TIMELESS, TIMM10, TIMM13, TIMM17B, TIMM8A, TIMM8B, TIMM9, TK1, TKT, TLCD3B, TMEFF1, TMEFF2, TMEM121, TMEM14B, TMEM160, TMEM179, TMEM183A, TMEM256, TMPO, TMSB15A, TOMM40, TOMM5, TONSL, TOP2A, TOP2B, TOX3, TP53I11, TPGS2, TPM1, TPM4, TPMT, TPRKB, TPT1, TPX2, TRA2B, TRAF7, TRIM28, TRIM59, TRIO, TRIP13, TRIQK, TRMT112, TROAP, TSPAN13, TSPAN17, TSPO, TTK, TUBA1B, TUBA1C, TUBB, TUBB3, TUBB4B, TUBB6, TUBG1, TUNAR, TXN, TXNDC17, TXNDC5, TXNL4A, TXNRD1, TYMS, UBA2, UBA52, UBE2A, UBE2C, UBE2I, UBE2S, UBE2T, UBE2V2, UBR7, UCHL1, UCHL3, UGDH, UGP2, UHRF1, UQCC2, UQCRC1, UQCRFS1, UQCRH, USP10, USP14, UTP18, UTP4, VARS1, VDAC3, VGF, VKORC1, VRK1, VTI1B, WDHD1, WDR12, WDR62, WDR74, WNK2, WSCD1, XPO1, XRCC5, XRCC6, XRN2, YBX1, YDJC, YTHDF2, YWHAB, YWHAQ, ZC3H15, ZDHHC2, ZFR2, ZMYND8, ZNF367, ZNF385D, ZNF738, ZNF850, ZNHIT3, ZNRD2, ZWINT

Column: 13059_2024_3407_MOESM1_ESM.xlsx-Table_S2c-Unnamed_5
Genes (903): ABAT, ABLIM1, ABR, ACAP3, ACBD5, ACTB, ACTC1, ACTG1, ACTR1A, ADCY2, ADD3, ADGRA1, AEBP1, AGAP3, AGPAT3, AGT, AHNAK, AK1, ALCAM, ALDH1L2, AMOTL2, ANGPTL2, ANKRD12, ANKRD13A, ANKRD28, ANKS1B, ANO3, AP2A1, APC2, APCDD1, APLP1, APOC1, APOD, APOE, AQP1, AQP4, ARF5, ARHGAP12, ARHGAP21, ARHGAP22, ARHGAP35, ARHGEF4, ARL3, ARMCX2, ARMCX3, ARPP21, ARRDC4, ASAH1, ASCL1, ASIC1, ASIC4, ASTN1, ASXL1, ATCAY, ATP1B1, ATP5F1E, ATP5ME, ATP5MF, ATP5MG, ATP5MK, ATP5PO, ATP6V0A4, ATP6V0B, ATP6V0E1, ATP6V0E2, ATP6V1F, ATP9A, ATRNL1, AZIN1, B2M, B3GAT2, B4GALT2, BAALC, BACE1, BAIAP3, BBLN, BCAN, BCAR1, BCAS1, BCAS4, BCL2L1, BCL6, BEST3, BGN, BID, BIN1, BMERB1, BMP8B, BMPER, BNIP3, BPNT2, BRI3, BRINP1, BRINP2, BRSK1, BRWD1, BTG3, C18orf32, C1QL1, C1orf122, C1orf198, C2orf80, CA10, CA11, CA8, CAB39L, CACNB3, CACNG1, CACNG4, CADM2, CALM3, CAMK2G, CAMSAP2, CAPG, CASTOR2, CBR1, CBR4, CCDC136, CCDC88A, CCND1, CCNL2, CCSER2, CD44, CD63, CD81, CD99, CDHR1, CDK2AP1, CDV3, CELF2, CELF5, CENPV, CERCAM, CFAP410, CFL1, CGREF1, CHADL, CHCHD2, CHLSN, CHST15, CHST3, CHST6, CHST9, CIT, CLASP2, CLEC11A, CLEC2D, CLTA, CLU, CNIH2, CNP, CNTN1, CNTN2, CNTN3, CNTNAP4, COBL, COL11A1, COL18A1, COL20A1, COL9A1, COMMD3, COPS6, COPS9, COPZ1, COQ4, COX17, COX6A1, COX6C, COXFA4, CPE, CPNE1, CPNE3, CPS1, CRB1, CRB2, CRLS1, CRTAC1, CRYAB, CTHRC1, CTNNA3, CTNND2, CTTNBP2, CTXN1, CUEDC2, CXADR, CXXC5, DAAM2, DAB2, DBI, DBNDD2, DCC, DCLK2, DDX17, DDX3Y, DDX5, DENND5A, DGCR2, DHRS3, DIO2, DIRAS2, DKK3, DLG5, DLGAP1, DLGAP2, DLGAP4, DLL3, DNAJA4, DNER, DNM3, DPP10, DPP6, DPP7, DPYSL2, DPYSL3, DPYSL4, DRAXIN, DSCAM, DSCAML1, DSEL, DYNLL1, DYNLRB1, DYNLT2B, EBF4, EEF1A2, EEF1AKMT2, EHD3, EIF1AY, EIF4EBP2, ELAVL3, ELFN2, ELMO1, ELN, ELOB, ELOVL1, EMC10, ENDOG, ENO2, ENPP6, EPB41L1, EPB41L4B, EPHB1, ERBB4, ERI3, ETV1, EVI5L, EXTL1, EZR, FA2H, FADS3, FAM110B, FAM131B, FAM13C, FAM184B, FAM222A, FAM228B, FAM24B, FAU, FBH1, FBLL1, FBXO2, FCRLA, FGD3, FGFBP2, FGFR3, FHL1, FIBIN, FIS1, FLNC, FLRT1, FRMD4A, FRMD4B, FRMD5, FRRS1L, FSCN1, FTH1, FTL, FXYD6, FYB1, FYN, GABARAP, GABARAPL2, GABRB3, GADD45G, GALNT13, GALNT15, GAP43, GAPDH, GARIN5A, GATD3, GBF1, GDAP1L1, GDI1, GET1, GFAP, GHITM, GLRB, GNAI1, GNAS, GNAZ, GNB1, GNB4, GNG13, GNG4, GOLGA8A, GOLGA8B, GOLIM4, GOLM1, GOLM2, GP1BB, GPC1, GPC3, GPM6A, GPM6B, GPR158, GPR162, GPR17, GPR37L1, GPSM1, GPT2, GRB14, GRHPR, GRIA2, GRIA3, GRIA4, GRINA, GSN, GSTK1, GTF2I, GUCY1A1, GUCY1A2, GUK1, H1-0, H2AC25, H3-3A, H3-3B, HAGHL, HCFC1R1, HDHD2, HES4, HES6, HINT1, HINT2, HIP1R, HIPK2, HMGN1, HMGN2, HMX1, HNRNPDL, HOXD8, HPCAL4, HS3ST1, HSPA12A, HSPB3, HSPB8, ID1, ID2, ID3, IFITM10, IFNGR2, IGSF9B, INA, INAFM1, INAVA, IQSEC1, IRX1, ITGAV, ITGB4, ITGB8, JCAD, JMJD1C, JTB, KAZN, KCNE5, KCNH2, KCNIP2, KCNIP4, KCNMB4, KCNN3, KDM5D, KIAA0232, KIAA1549, KIF1A, KIF21B, KIF3B, KIF5C, KRABD1, KRT10, LAMB1, LAMTOR4, LANCL3, LAPTM4B, LBH, LCNL1, LGALS1, LGI3, LHX2, LIX1, LMTK1, LPCAT1, LRCH3, LRFN4, LRIG1, LRMDA, LRP6, LRRC3B, LRRK2, LRRN3, LRRTM1, LRRTM2, LSAMP, MACROD2, MAD2L2, MAGEH1, MAGI2, MAN1C1, MANBAL, MAP1A, MAP1B, MAP1LC3A, MAP2, MAP6, MAPRE1, MAPRE3, MARCHF1, MARCHF8, MARCKS, MARVELD1, MATN4, MBP, MCF2L, MDK, MEGF11, MEIS3, METRN, MFF, MGMT, MICAL3, MICALL2, MICU1, MIF, MIIP, MLF2, MLLT11, MMP16, MORN4, MPZL1, MRPL43, MRPS21, MRPS6, MT1E, MT1F, MT1M, MT2A, MT3, MTCL2, MTPN, MTSS1, MTURN, MXI1, MYH14, MYO5A, MYO7B, MYRF, MZT2B, NAA38, NACA, NACC2, NAP1L2, NAPEPLD, NAT16, NAV1, NCAM1, NCAM2, NCOA4, NCOA6, NDFIP1, NDN, NDRG3, NDRG4, NDUFA3, NDUFB2, NDUFB8, NDUFV2, NDUFV3, NEBL, NEFL, NENF, NETO1, NEXMIF, NFASC, NFIA, NGB, NICOL1, NIM1K, NINJ2, NKAIN4, NLGN4Y, NME2, NMRAL1, NMRK1, NOL4L, NOMO1, NPDC1, NPM2, NR0B1, NR2F1, NRBP2, NRCAM, NRXN1, NSG2, NSMCE4A, NSUN5, NT5C2, NT5DC3, NT5M, NTN1, NTRK2, NTRK3, NUDT4, NUP42, NXPH1, OBSL1, OGA, OLIG1, OLIG2, OMG, OPCML, OSGIN2, OSR1, OST4, PABPC1L, PACC1, PADI2, PAFAH1B3, PALM, PCBD1, PCBP3, PCDH11X, PCDH15, PCDH17, PCP4, PCSK1N, PDE2A, PDE4DIP, PDE8B, PDGFC, PDGFRA, PDLIM2, PDXK, PDXP, PDZD4, PEA15, PEBP1, PEMT, PFKFB2, PFKFB3, PFN2, PGAM1, PGRMC1, PHACTR3, PHLDA1, PHLDB1, PHYH, PHYHIPL, PIANP, PIGM, PIGT, PIK3R1, PILRB, PIP4K2A, PKD1L1, PKIG, PKP4, PLAAT1, PLAAT4, PLCD3, PLCG2, PLEC, PLEKHB1, PLEKHG4, PLP1, PLPP4, PLPPR1, PLPPR2, PLTP, PMP2, PODN, PODXL2, POLR2F, POLR2J, POLR2L, POLR3H, POMT1, PPIA, PPIF, PPM1K, PPP1R16B, PPP1R9A, PRDX1, PRDX2, PRICKLE1, PRKAR1B, PRKCZ, PROM1, PRXL2A, PSAP, PTEN, PTGDS, PTMA, PTMS, PTN, PTPRE, PTPRN2, PTPRZ1, PTTG1IP, PWP2, QKI, RAB26, RAB2A, RAB31, RAB5IF, RAB6A, RALY, RAP2A, RAPGEF1, RARRES2, RASGEF1C, RASSF4, RBM39, RBP1, RBPJ, RCAN1, RDX, REEP3, REPS2, RGCC, RGMA, RGMB, RGR, RGS11, RHBDF1, RHEB, RHOB, RICTOR, RIMS2, RIMS3, RNASEK, RND2, RNF144A, RNF182, RNF19A, ROM1, ROMO1, RPL10, RPL11, RPL13, RPL13A, RPL19, RPL22L1, RPL28, RPL30, RPL35, RPL35A, RPL37A, RPL39L, RPL41, RPL9, RPLP0, RPLP1, RPLP2, RPRM, RPS15, RPS15A, RPS21, RPS23, RPS24, RPS27, RPS27A, RPS27L, RPS4Y1, RPS8, RPSA, RTKN, RTN3, RTN4, RYR3, S100A1, S100A10, S100B, S1PR3, SACK1D, SAMD8, SAMHD1, SAR1A, SARAF, SAT2, SATB1, SCAMP4, SCAMP5, SCAND1, SCARA3, SCARB1, SCD5, SCP2, SCRG1, SCUBE2, SDC4, SELENOM, SELENON, SELENOW, SEMA4D, SEMA5A, SEMA5B, SEMA6D, SEPTIN3, SEPTIN7, SERINC5, SERP2, SFRP1, SGCD, SH3BGR, SH3BGRL3, SH3GLB2, SH3RF3, SHC3, SHD, SHISA4, SHISA7, SIGIRR, SIRT2, SKP1, SLC16A9, SLC1A1, SLC35E2B, SLC35H1, SLC38A5, SLC44A1, SLIT1, SMARCD3, SMOC1, SNAP25, SNORC, SNTG1, SNX22, SOD2, SON, SORBS1, SORCS1, SORCS3, SOX10, SOX15, SOX2, SOX4, SOX8, SPACA9, SPAG9, SPARC, SPARCL1, SPATC1L, SPOCK1, SPOCK2, SPPL3, SPRN, SPTAN1, SRC, SRCIN1, SRM, SRP14, SRSF6, SSR4, ST6GAL2, STK32A, STMN1, STOML2, STOX1, STRADB, STRIP2, STX1B, STX4, SULF2, SURF1, SYCE1L, SYMPK, SYNM, SYT11, TAGLN3, TANC2, TBC1D14, TCEAL6, TCF12, TCTA, TFPT, THRA, THSD4, TIAL1, TIMP2, TJP2, TLX1, TM7SF3, TM9SF3, TMA7, TMCC2, TMEM100, TMEM108, TMEM119, TMEM130, TMEM132A, TMEM132B, TMEM132E, TMEM163, TMEM255A, TMEM258, TMEM59, TMEM8B, TMOD2, TMTC4, TNFRSF21, TNK2, TNR, TNS3, TOM1L2, TOMM20, TOMM7, TOX, TPCN2, TPPP, TPPP3, TPST1, TRIM2, TRIM8, TSC22D1, TSC22D4, TSPAN15, TSPAN3, TTC3, TTC9B, TUB, TUBA1A, TUBA1B, TUBB3, TUBB4A, TUBGCP2, TUBGCP6, TUSC3, TXNL4A, UBB, UBE2QL1, UBL5, UCHL1, UCK1, UGT8, UQCR10, UQCR11, UQCRQ, UROS, USP54, USP9Y, UTY, VAMP2, VAPA, VAX2, VCAN, VCP, VDAC2, VEGFB, VIM, VIPR2, VPS26B, VSTM2B, WASHC1, WASHC2C, WBP1, WBP1L, WBP2, WDR6, WFDC2, WSB1, XK, XPNPEP1, YBX1, YWHAB, YWHAE, YWHAZ, ZBED11, ZBTB18, ZC3H12B, ZCCHC24, ZDHHC9, ZFY, ZKSCAN1, ZMIZ1, ZNF25, ZNF32, ZNF365, ZNF428, ZNF469, ZNF488, ZNF532, ZNF704, ZNF827, ZNF84, ZNHIT1, ZRANB1

Column: 13059_2024_3407_MOESM1_ESM.xlsx-Table_S2c-Unnamed_6
Genes (982): A4GALT, ABCF1, ACAA2, ACLY, ACOT7, ACP1, ACSF2, ACTG1, ACTL6A, ACTN4, ACTR10, ACTR2, ACTR3, ACYP1, ADAM23, ADGRA2, ADGRB1, ADI1, ADISSP, AHCY, AHSA1, AIP, AKAP12, ALCAM, AMD1, AMOTL1, ANGPTL7, ANKRD6, ANP32B, AOPEP, AP2M1, AP2S1, AP3D1, APEX1, APMAP, APRT, ARHGEF16, ARL2BP, ARL4A, ARL6IP6, ARPC1A, ARPC1B, ARPC3, ARPC5, ARRB2, ARRDC3, ASAP1, ASF1B, ASH2L, ATAD2, ATF7IP, ATG2B, ATOH8, ATP5MC2, ATP5PB, ATP5PF, ATP6V1E1, ATP6V1G1, ATXN10, AZGP1, B3GNT5, BAALC, BACC1, BCOR, BEX1, BEX2, BEX4, BEX5, BMP6, BTF3, C11orf24, C11orf58, C1QBP, C1QL1, C5orf15, CABIN1, CAD, CALCRL, CALY, CAMSAP2, CAPNS1, CAPS, CBX1, CBX3, CBX5, CCDC12, CCDC124, CCDC39, CCDC85B, CCHCR1, CCND1, CCND3, CCNL1, CCT3, CCT4, CCT5, CCT6A, CCT7, CCT8, CD59, CDC37, CDCA4, CDCA5, CDH19, CDH7, CDHR2, CDK6, CDKN1C, CDT1, CDV3, CELSR3, CENPF, CENPM, CENPN, CERK, CFDP1, CFL1, CGGBP1, CHAD, CHAF1A, CHERP, CHMP1B, CHPF, CHTF18, CIRBP, CLDN11, CLIC1, CLIC6, CLMB, CLPTM1L, CMTM7, CNBP, CNKSR2, CNOT1, CNOT7, CNPY2, CNRIP1, COBL, COL11A1, COL11A2, COL15A1, COL18A1, COL6A2, COL9A1, COL9A3, COLGALT1, COX17, COX7A2, CPAP, CPM, CPNE1, CPNE7, CPSF1, CPSF3, CPSF6, CRB1, CRIP2, CRISPLD1, CRMP1, CRTAP, CRYL1, CSDE1, CSNK1G2, CSNK2B, CTCF, CTDSP2, CTSC, CTXND1, CUL4A, CYC1, CYP26B1, CYRIB, CYTH1, CYTL1, DAGLA, DAZAP1, DBNDD1, DCAF13, DCP2, DCPS, DCTPP1, DDB1, DDX1, DDX39A, DDX5, DEK, DGUOK, DHCR24, DHX15, DHX57, DHX9, DKC1, DNAJA1, DNAJC8, DNMT1, DOK4, DPP10, DPYSL2, DPYSL3, DPYSL5, DSG2, DST, DTYMK, DVL2, E2F3, EAPP, EDIL3, EEF1A1, EEF1B2, EEF1D, EEF1E1, EEF1G, EEF2, EFS, EHMT2, EI24, EIF2B2, EIF2S3, EIF3B, EIF3D, EIF3E, EIF3F, EIF3H, EIF3K, EIF3L, EIF4A1, EIF4A2, EIF4B, EIF4E2, EIF4EBP1, EIF4G1, EIF4G2, EIF6, ELAC2, ELOC, ELOVL5, ENPP2, ENY2, EPB41L2, EPB41L3, EPS8, ERBB3, ERH, ESD, ETS1, EWSR1, EXOSC10, EXOSC4, EXOSC7, F5, FAM107B, FAM135A, FAM177A1, FAM89B, FANCA, FANCL, FARP1, FASN, FAU, FAXC, FBL, FBXO17, FBXO7, FDFT1, FEN1, FHDC1, FIBIN, FKBP1A, FKBP1B, FLNA, FNTA, FOXF1, FOXM1, FOXO3, FREM2, FRMD4A, FRMD6, FRZB, FSD1, FUS, FXR1, FXYD5, FZD6, GABARAP, GADD45GIP1, GANAB, GAS7, GDF10, GFUS, GGH, GLI3, GLP1R, GNAS, GNB1, GNB4, GNG10, GNG2, GNL3, GOLGA8B, GPC3, GPC4, GPI, GPM6A, GPR153, GPR155, GPR37, GPRIN1, GPSM1, GRID2, GRIK2, GSDMD, GSTP1, GTF2I, GTF3A, GTF3C1, GTF3C6, GUCD1, H1-10, H2AZ1, H2AZ2, H3-3A, HAS2, HDAC2, HDDC2, HECTD1, HGH1, HINT1, HMGA1, HMGB1, HMGB2, HMGN1, HMGN2, HMGN3, HNRNPA0, HNRNPA1, HNRNPA2B1, HNRNPA3, HNRNPAB, HNRNPC, HNRNPD, HNRNPDL, HNRNPK, HNRNPM, HNRNPR, HOXA13, HPRT1, HSF1, HSP90AA1, HSP90AB1, HSPA12A, HSPA8, HSPD1, HSPE1, HUWE1, IAH1, ID1, ID3, IFNGR2, IGBP1, IL16, ILF2, ILF3, IMPA2, IMPDH2, INF2, IPO7, IST1, ISYNA1, ITGA2, ITGA4, ITGAE, ITGB1, ITGB5, ITM2B, ITPR3, ITPRID2, JADE3, JAZF1, JPT1, JPT2, KARS1, KCNQ2, KCNS3, KDELR1, KEAP1, KHDRBS3, KIAA1755, KIF13A, KIF13B, KIF18B, KIF21A, KLC1, KPNB1, L1CAM, LAMA4, LAMB1, LAMC1, LAPTM4B, LAPTM5, LBH, LBR, LDHA, LDHB, LEPROTL1, LGI2, LGR4, LGR5, LIMD1, LMNB2, LMO4, LOXL3, LPCAT1, LSM14A, LSM2, LSM3, LSM7, LUC7L2, LUM, LY6E, LYPLA1, MACROD1, MAEA, MAF1, MAGED2, MAGEF1, MAGOH, MAP2, MAP2K2, MAP3K1, MAP3K4, MAP4K5, MBNL1, MBNL3, MBTPS1, MCAM, MCM3, MCM4, MCM5, MCM6, MCM7, MEA1, MED28, MEGF6, MEGF9, MFF, MGME1, MIA, MIMS2, MLLT1, MLLT11, MMP15, MMP16, MMP17, MMP2, MOB1A, MORF4L2, MOXD1, MPZ, MPZL1, MRGBP, MRPL48, MRPL57, MRPS18A, MRPS34, MRPS6, MSL1, MSN, MTA1, MTCH2, MTDH, MTHFD1, MTSS1, MVB12B, MXRA7, MYC, MYDGF, MYL12A, MYL12B, MYL6, MZT1, MZT2A, MZT2B, NAA50, NACA, NAP1L1, NAP1L4, NARF, NCAM2, NCAN, NCAPD3, NCAPG2, NCAPH, NCOA2, NDRG1, NDUFA11, NDUFAB1, NDUFB10, NDUFB9, NEDD1, NEDD8, NELFCD, NFE2L3, NFYB, NIBAN2, NID2, NINJ1, NIPSNAP1, NISCH, NKX2-2, NME2, NOB1, NOC2L, NOL7, NONO, NOP53, NOP56, NPB, NPM1, NPW, NR2F6, NR4A1, NREP, NT5DC2, NUCLEOLIN, NUMA1, OAF, OAZ1, ODC1, OPN3, ORC6, OTUB1, OXA1L, PABPC1, PACSIN2, PACSIN3, PAICS, PAIP2, PAPOLA, PAPSS2, PARP1, PARVA, PBK, PCBP1, PCCB, PCID2, PCMT1, PCNA, PCSK2, PCSK6, PDCD5, PDE7B, PDHA1, PDIA4, PDIA6, PDLIM1, PDPN, PDXP, PDZRN3, PDZRN4, PEBP1, PEG10, PFDN2, PFN1, PGF, PGK1, PGM1, PGRMC1, PHB1, PHB2, PHLDB1, PIDD1, PIK3R2, PIMREG, PIN4, PKDCC, PKM, PKNOX2, PLA2G4A, PLAC9, PLAT, PLS3, PLSCR3, PMP22, PNN, PODXL, POLD2, POLDIP3, POLR1D, POLR2E, POLR2K, POLR3K, POMP, POU3F2, PPA1, PPAN, PPFIBP1, PPP1CA, PPP1R14B, PPP1R14C, PPP2R2A, PPP2R5C, PPP4C, PPP5C, PRDX6, PRELP, PREP, PREX2, PRKDC, PRMT1, PRMT5, PRP4K, PRPF8, PRPSAP2, PRRX1, PRSS23, PSD3, PSEN1, PSMA1, PSMA4, PSMA6, PSMB1, PSMB2, PSMB5, PSMB6, PSMC1, PSMC4, PSMC6, PSMD10, PSMD3, PSMD8, PSME1, PSME2, PTBP1, PTK2, PTMA, PTPN12, PTPN13, PTPRJ, PTRHD1, PUF60, PUM2, PXDC1, PYGL, RACK1, RAD21, RALY, RAN, RANBP1, RARG, RAVER1, RBBP7, RBFOX2, RBIS, RBM10, RBM3, RBM8A, RBMX, RBPJ, RBX1, RCC2, RCN2, RECQL4, REXO2, RFC2, RFC3, RHOA, RHOBTB3, RHOJ, RNF144A, RNF146, RNF217, RNF44, RNF7, RNGTT, RNPS1, RPAIN, RPIA, RPL10, RPL10A, RPL11, RPL12, RPL13A, RPL14, RPL15, RPL17, RPL18, RPL19, RPL21, RPL22, RPL22L1, RPL23, RPL27A, RPL29, RPL3, RPL30, RPL31, RPL32, RPL34, RPL35A, RPL36A, RPL36AL, RPL4, RPL5, RPL6, RPL7, RPL7A, RPL7L1, RPL8, RPL9, RPLP0, RPLP2, RPN2, RPS10, RPS11, RPS12, RPS13, RPS15A, RPS17, RPS2, RPS20, RPS23, RPS24, RPS26, RPS27A, RPS27L, RPS3, RPS3A, RPS4X, RPS6, RPS7, RPS8, RPSA, RRM1, RRM2, RRP1B, RTRAF, S100A4, S100B, SAMD5, SAP18, SAP30, SAT1, SCARB1, SCIN, SCRG1, SCRIB, SEC11C, SEL1L3, SELENOH, SELENOT, SEM1, SEMA3D, SEMA3E, SENP6, SEPTIN10, SEPTIN6, SEPTIN7, SEPTIN9, SERBP1, SET, SF1, SF3A1, SF3B1, SF3B2, SF3B3, SF3B6, SGK3, SGSM3, SH3BGRL, SH3D19, SH3KBP1, SHISA5, SHMT1, SIM2, SIVA1, SKP1, SLAIN1, SLBP, SLC1A1, SLC25A13, SLC25A3, SLC25A32, SLC25A6, SLC35B2, SLC35F1, SLC35F2, SLC43A1, SLC44A1, SLC6A6, SLIT1, SLPI, SMARCA4, SMARCC1, SMARCE1, SMC1A, SMC4, SMIM7, SMPD4, SMS, SND1, SNRNP200, SNRPB, SNRPB2, SNRPC, SNRPD1, SNRPD2, SNRPE, SNRPG, SNU13, SNW1, SNX1, SNX22, SOD1, SOX10, SOX2, SOX4, SOX5, SOX6, SPAG5, SPATA13, SPCS1, SPCS2, SPG7, SPHK1, SPTLC2, SQLE, SREBF2, SRM, SRP14, SRP19, SRPK1, SRRM2, SRSF10, SRSF2, SRSF3, SRSF5, SRSF7, SRSF8, SRSF9, SSB, SSRP1, SSU72, ST13, ST3GAL6, ST6GAL1, STAP2, STARD13, STIP1, STK24, STK32B, STMN1, STMP1, SUMO1, SUMO2, SUPT16H, SUPT4H1, SUSD5, SV2C, SYNCRIP, SYNE1, TACC3, TAF10, TAF1D, TAF9, TALDO1, TBC1D16, TBCA, TBCB, TBL1XR1, TBX1, TCEAL4, TCF12, TCF3, TEAD1, TEDC2, TFAP2A, TFDP1, TFG, TGFBR1, TGFBR2, TGS1, THOC7, THY1, TIMELESS, TIMM13, TK1, TKT, TMA7, TMEM14A, TMEM158, TMEM230, TMPO, TMPRSS5, TMSB10, TMSB15A, TNFAIP6, TNFRSF10B, TNS2, TNS3, TOMM20, TOMM34, TOMM6, TONSL, TOP1, TOP2A, TOP2B, TOX, TPD52L1, TPI1, TPM1, TPM4, TPT1, TPX2, TRA2B, TRAM2, TRIM2, TRIR, TRMT112, TRMT9B, TSC22D1, TSPAN17, TSPYL1, TTLL12, TUBB, TUBB6, TXN, TXNDC17, TYMS, U2SURP, UAP1, UBA1, UBA2, UBA52, UBE2E3, UBE2I, UBE2V2, UBL3, UBP1, UBTF, UCHL1, UCK2, UGDH, UGP2, UGT2B7, UHRF1, UQCC2, UQCRB, UST, VCP, VPS28, VSTM2A, WDR83OS, WIPF1, WNK4, WNT5A, WRNIP1, WWP2, WWTR1, XRCC5, XRCC6, XYLT1, YBX1, YIPF3, YPEL2, YWHAG, YWHAQ, YWHAZ, YY1, ZBTB44, ZCCHC3, ZDHHC2, ZEB2, ZFAND5, ZKSCAN1, ZMYND8, ZNF146, ZNF207, ZNF219, ZNF385B, ZNF536, ZNF664, ZNF706

Column: 13059_2024_3407_MOESM1_ESM.xlsx-Table_S2c-Unnamed_7
Genes (793): ABCC1, ABCG1, ABHD2, ACER3, ACLY, ACOT13, ACOX1, ACTB, ACVR2A, ADAM10, ADAMTS8, ADRA2A, AEN, AFAP1L2, AFMID, AGO2, AKAP12, ALDH1B1, AMFR, AMOTL1, ANKRD13B, ANKRD40, ANKRD7, ANO9, ANP32A, AP1G1, AP2M1, AP4E1, APBB2, APOBEC3C, ARF6, ARFGEF3, ARGLU1, ARHGEF16, ARID1B, ARID2, ARIH1, ARL4A, ARMCX5, ARPC4, ARSB, ATAD2B, ATAD5, ATF4, ATF7IP, ATP1A1, ATP1B1, ATP6V1B2, ATP6V1C2, ATP6V1E1, ATXN7, AUNIP, AURKB, AZGP1, B3GNT4, B3GNT7, B4GALT5, BCL10, BCL11A, BEST1, BEX5, BFSP1, BICRAL, BIRC5, BIRC6, BOK, BPHL, BRCA1, BRCA2, BRD4, BUB3, C1orf174, C1orf56, C2orf68, C4orf46, C6orf62, CALCB, CALR, CAMKV, CAMSAP3, CAPN12, CAPZA1, CASK, CASKIN1, CCDC117, CCDC73, CCDC85C, CCHCR1, CCNB2, CCND2, CCNF, CCNK, CDC42, CDC42SE1, CDC42SE2, CDC6, CDCA7L, CDH2, CDK12, CDK2, CDKAL1, CDS2, CDT1, CEBPG, CENPA, CEP97, CERK, CHAF1A, CHD7, CHMP1B, CHRAC1, CIDEB, CIRBP, CIT, CKAP2L, CKMT1B, CLCC1, CLDN11, CLDN22, CLPTM1L, CLSPN, CNN3, CNNM3, CNOT11, CNOT7, CNOT9, CNP, CNPPD1, CNTD1, COL20A1, COPG1, CP, CPM, CPSF2, CPSF6, CPT1A, CRIPT, CSNK1A1, CTBP1, CTNNB1, CTTN, CXXC4, CYP51A1, CYRIB, DALRD3, DAZAP1, DBH, DBR1, DCAKD, DCBLD2, DCUN1D1, DDX3X, DDX52, DEDD, DENND2C, DEPDC1B, DGCR8, DHDDS, DHX9, DIAPH3, DNAH11, DNMT3A, DSEL, DTD2, DTX4, DUSP26, DYNLL2, DZIP1, EBF1, EBP, EFNA2, EHD4, EIF1AD, EIF2S3, EIF3L, EIF4A3, EIF4B, EIF4E, EIF4EBP2, EIF4G3, EIF5A, EIF5AL1, ELL2, ELP3, ENO4, ENPP1, EPB41, EPB41L2, ERCC2, ESCO2, ESM1, ETS1, ETV5, EVL, EWSR1, EXOSC6, EZH2, FAM110B, FAM110C, FAM204A, FAM50A, FANCD2, FANCI, FBN3, FBXO17, FDXACB1, FEM1A, FER, FGFBP3, FKBP1A, FKBP9, FLCN, FMNL3, FOXD2, FOXI3, FOXM1, FOXN2, FRMD8, FTO, FUS, FUT8, G3BP2, GABPB1, GAL3ST4, GALNT16, GAR1, GAS2, GATAD2A, GATC, GDI2, GEN1, GFI1B, GGCX, GIGYF1, GIT1, GLB1L3, GLRX2, GLS, GLTP, GNAL, GNAQ, GNG4, GNL3, GNL3L, GOLGB1, GOLIM4, GPC2, GPC3, GPI, GPM6B, GPR155, GPR63, GPRIN1, GRAMD2A, GRB10, GRIK2, GRSF1, GUCD1, GXYLT2, H2AZ1, H3-7, HBS1L, HEPN1, HERC1, HERPUD2, HIPK1, HK2, HMGA1, HMGB3, HMGCS1, HMGN2, HNRNPA0, HNRNPA1, HNRNPAB, HNRNPH1, HNRNPL, HNRNPU, HNRNPUL2, HOXA3, HOXA7, HOXD13, HOXD9, HPS4, HSF2, HSPA4, HUWE1, HYCC2, IER2, IFNGR2, IGF2BP2, IHH, IKZF3, INSM1, INTS2, INTS8, IPO7, IQCK, IQGAP3, ISL2, ITPA, ITPRIPL1, JAG2, JPH1, JPT1, JPT2, JRKL, JSRP1, KANSL1, KANSL2, KCNK15, KCTD15, KIF18B, KIF21A, KIF23, KIF2C, KIF5A, KIFC1, KMO, KMT5A, KPNB1, KRAS, L1CAM, LAD1, LARP1, LARP4B, LBR, LENG9, LETM1, LHFPL5, LIG3, LIN7C, LIX1L, LMNB1, LMNB2, LOC102724023, LRP5, LRPAP1, LRRC47, LRRC75A, LSM12, LSM14A, LY6E, LYAR, LYRM2, LYRM4, LYSMD1, MAD2L1BP, MAN2A2, MAP1B, MAP3K1, MAP3K12, MAP3K4, MAP4K4, MAP4K5, MAP6D1, MARCKS, MARK2, MAT2A, MAX, MAZ, MBOAT2, MDN1, MED1, MED13L, MEX3D, MGA, MID1IP1, MIDN, MIS18BP1, MITF, MIX23, MLLT11, MLXIP, MMACHC, MMP19, MMP2, MOCOS, MORF4L1, MORF4L2, MRE11, MRGBP, MRPL27, MRPL44, MRPS18B, MRPS27, MSANTD3, MSH6, MSI1, MSRB3, MTA2, MTFMT, MTHFD1L, MTHFD2, MTURN, MTUS2, MXD3, MYB, MYBBP1A, MYC, MYO5C, MYRF, MYT1, MZT1, NADK2, NANS, NAP1L3, NAP1L4, NASP, NBEAL2, NCAPG, NCAPH, NCOA3, NEIL2, NEK4, NFIB, NFYC, NHLRC3, NIPAL3, NKX2-2, NMNAT2, NOC2L, NOCT, NOLC1, NONO, NOP16, NPEPPS, NSUN7, NTSR1, NUCLEOLIN, NUDT4, NUFIP2, NUP155, NUP210, NUP50, NUSAP1, NXN, OPRD1, ORC4, OXCT2, OXSR1, PABPN1, PACSIN3, PAFAH1B1, PAQR7, PCBP4, PCCB, PCDHB16, PCGF2, PDCD4, PDE7B, PDGFA, PDIA4, PDPN, PDS5B, PEDS1, PEG10, PELI2, PEX5L, PFAS, PGAM5, PHC2, PHF6, PHKG1, PHOSPHO2, PID1, PIEZO2, PIGW, PIM2, PKNOX2, PKP4, PLCXD1, PLEKHG5, PLEKHH1, PLEKHN1, PLK1, PLPPR1, PM20D2, PNN, POGLUT1, POLE3, POLG, POLR1A, POLR2D, POP1, POU3F2, PPFIA2, PPFIBP1, PPM1A, PPP1CB, PPP1R13B, PPP1R14C, PPP1R2, PPP2R3B, PPP2R5C, PPP4C, PPP4R3A, PRG4, PRIM2, PRKAR1B, PRKDC, PRMT1, PRPF19, PRPF39, PRPS2, PRXL2C, PSIP1, PSMC3IP, PSMD11, PSMD13, PSMG3, PSMG4, PSPC1, PSPH, PTBP2, PTPN9, PTPRB, PTPRG, PUS7, PXDC1, PXMP2, PYGL, QRICH1, R3HDM2, RAB6A, RAD23B, RAD52, RAE1, RALA, RALY, RAP1GDS1, RAP2A, RAP2B, RAPGEF2, RARS2, RASGEF1B, RASL10B, RBBP4, RBM10, RBM4, RBM42, RBM8A, RCC2, RCOR2, REEP6, RELL1, REST, RFFL, RFLNB, RFWD3, RHOJ, RIMS3, RIN2, RLBP1, RMI2, RNF122, RNF144A, RNF175, RNF2, RNF41, RNF44, RP2, RPL23, RPL4, RPS11, RPS6KA1, RRM2, RSPH10B, RSPH14, RSPH9, RSPRY1, RSRC1, RUNDC3A, S1PR2, SALL3, SAMD4A, SAPCD2, SAR1A, SASS6, SATB2, SAV1, SCARF1, SCD, SCFD2, SDC1, SEC22B, SEH1L, SEMA3E, SEMA4D, SEMA5A, SENP2, SENP5, SEPTIN6, SEPTIN7, SET, SFPQ, SFXN1, SFXN2, SFXN3, SH3D19, SIAH2, SIAH3, SIK3, SIM2, SIPA1L3, SKA1, SKA2, SKIL, SKP2, SLC12A2, SLC15A4, SLC16A1, SLC19A1, SLC20A1, SLC24A5, SLC25A45, SLC25A51, SLC35F2, SLC38A2, SLC39A9, SLC44A1, SLC4A7, SLC50A1, SLC5A2, SLC6A6, SLC9D1, SLCO4A1, SLIT2, SLITRK1, SLITRK2, SMAP2, SMARCA5, SMARCAL1, SMARCC1, SMC4, SMTNL2, SNTB2, SNX1, SOAT2, SOX11, SOX4, SP2, SP3, SPC24, SPCS3, SPINK2, SPMIP2, SPTBN1, SPTSSA, SRP19, SRPRB, SRRM2, SRSF3, SRSF6, SRSF9, SS18, SSH2, SSR1, SSRP1, ST6GAL1, STAMBP, STARD7, STAT2, STK10, STT3A, STXBP5, STYX, SUMF2, SUMO2, SUZ12, SYAP1, SYNC, TAC1, TAF15, TBC1D16, TBCCD1, TBL1XR1, TBP, TCERG1, TCF19, TCF7L2, TFAP2C, THOC3, THRAP3, TIAM1, TIRAP, TJP1, TLE3, TMED2, TMED4, TMEFF2, TMEM179, TMEM186, TMEM229A, TMEM268, TMEM272, TMEM41B, TMEM97, TMPO, TMX1, TNFRSF10B, TNPO2, TNRC18, TNRC6B, TOMM22, TOR1AIP2, TP53, TP53I11, TP53INP1, TPBGL, TPP2, TRA2A, TRAK2, TRAPPC2, TRAPPC6B, TRAPPC9, TREH, TRIB2, TRIM16, TRIM2, TRIM25, TRIM71, TRIO, TRIR, TRMU, TRNP1, TSC22D2, TSPAN17, TSPYL1, TTK, TUBB4A, TUBB4B, TUBB8, TULP4, TUNAR, TVP23A, TXNRD2, UBA6, UBE2E2, UBE2Z, UBXN7, UFM1, UGCG, UGDH, UHRF1, UPK3BL1, USP22, USP43, VAPA, VCF1, VPS26C, VRK1, WDHD1, WDR43, WDR46, WDR76, WEE1, WNT5A, WSB1, WSB2, WTAP, XPO5, XRRA1, XTBD1, XYLT1, XYLT2, YTHDC1, YTHDF1, YWHAE, YWHAG, ZACN, ZC3H4, ZCCHC7, ZDHHC2, ZEB2, ZFP30, ZFTA, ZKSCAN1, ZMYND19, ZNF100, ZNF284, ZNF43, ZNF451, ZNF462, ZNF490, ZNF516, ZNF536, ZNF625, ZNF717, ZNF738, ZNF850, ZNHIT6, ZPR1, ZWINT
